Paper: PMC13507013
Gene lists read by software from the paper's tables and supplementary files (Rummagene). Names were converted to human gene symbols, whatever the organism studied; row order is not kept.

Column: 18_2026_6295_MOESM1_ESM.pdf-0-Antibody
Genes (6): CD4 CD44 CD5 IL7R PTPRC SELL
